Gene lists read by software from the paper's tables and supplementary files (Rummagene). Names were converted to human gene symbols, whatever the organism studied; row order is not kept.

Genes (8): BCL2, CAT, GAPDH, IL10, IL1B, IL6, SOD1, SOD2
Column: OMCL2021-8889408.nxml--Gene_name
Caption: Green I real-time PCR (RT-PCR). Primer pairs and amplification reaction parameters are listed in **Table 1**  Synthesis list of real-time PCR primersBcl-2RBaxCaspase-3IL-1βIL-6IL-10TNF-αSOD1SOD2GSH-Px1CATGAPDH

Paper: PMC8382522
